Paper: PMC11124746
Gene lists read by software from the paper's tables and supplementary files (Rummagene). Names were converted to human gene symbols, whatever the organism studied; row order is not kept.

Column: nihms-1993245.nxml-Table_3-Gene_genetic_loci
Genes (34): ABCC8 ADK ALG3 ALG6 CACNA1C CACNA1D CDKN1C CREBBP DIS3L2 EIF2S3 EP300 FAH FOXA2 GCK GLUD1 GPC3 HADH HK1 HNF1A HNF4A HRAS INSR KCNJ11 KCNQ1 KDM6A KMT2D MPI NSD1 PGM1 PHOX2B PMM2 SLC16A1 TRMT10A YARS1
